Paper: PMC6281318
Source: Rummagene, which extracts columns of genes from supplementary tables. Genes are given as human symbols even where the study used another organism, and not in the table's order.

Column: elife-39756.nxml--Closest_human_Gene
Caption: in the fourth larval (L4) stage using a femtosecond laser and measure axon regrowth **2**  Mutants displaying increased PLM regrowthCOL4A3LAMAADAMTS5CUBNHTR3ETMC1IVNS1ABPTWFNUDCTUBANMNAT1NADSYN1GRM3GRM6F2RL2UQCRC2ANXA13ANXA7VAMP1RGMBECT2CASKMAGI2PRMT5RAP1TXNRD2NAA20RNF5SENP7AGO1HDAC6ELP3
Genes (30): NUDC, GRM6, AGO1, SENP7, DNMBP, GRM3, HDAC6, CASK, ANXA7, NMNAT1, MAGI2, RGMB, TMC1, NADSYN1, TXNRD2, VAMP1, PRMT5, IVNS1ABP, ELP3, F2RL2, LAMA1, CUBN, ANXA13, RNF5, UQCRC2, ECT2, NAA20, HTR3E, COL4A3, ADAMTS5
